Paper: PMC11048214
Gene lists read by software from the paper's tables and supplementary files (Rummagene). Names were converted to human gene symbols, whatever the organism studied; row order is not kept.

Column: biomolecules-14-00411.nxml-Table_2-Official_Gene_Symbol
Genes (90): NARS2, OXR1, ARG2, NUBPL, TMEM65, SLC25A3, VPS13D, VWA8, DELE1, PREPL, DNAJC11, METAP1D, ETFA, ALDH1L1, PDE2A, NRDC, RTN4IP1, BCKDHB, LARS2, PARK7, SUOX, MRPL1, OXCT1, SPHKAP, FHIT, COMT, TSFM, METTL8, NDUFV2, GFER, MRPS6, PRELID2, SFXN2, PCCA, IDE, NBR1, SHMT2, CHCHD6, MICU2, STX17, MCU, SLC25A35, SLC25A21, PNPLA8, GLS, CRLS1, ATP5F1D, PDSS2, OSBPL1A, CHCHD3, LYRM2, CLPB, CCDC51, GADD45GIP1, SND1, DBT, MSRA, SFXN5, HIBADH, GATM, MTHFD1L, SUGCT, AFG1L, PNKD, ACACA, MTHFD2L, PC, PDSS1, SPIRE1, OPA1, MTX2, MRPS27, DMGDH, GLDC, SLC25A26, DMPK, POLQ, IMMP2L, BCL2, MRRF, BCL2L1, OCIAD1, GPD2, PDHX, NDUFS2, RARS2, OGG1, CLYBL, ACSM3, CYB5R3
